Paper: PMC12552135
Gene lists read by software from the paper's tables and supplementary files (Rummagene). Names were converted to human gene symbols, whatever the organism studied; row order is not kept.

Column: CCS3-19-e70049-s003.xlsx-Sheet1-Table_S3_Common_upregulated_genes_in_ovarian_cancer
Genes (198): ABCF1, ABHD11, ACOT7, ALG3, APEX2, ASPM, ATAD2, ATF5, ATP13A1, ATP6V1B1, AURKA, AURKB, BABAM1, BAK1, BIRC5, BLM, BUB1, BUB1B, BYSL, CAD, CBLC, CBS, CCNB1, CCNB2, CCNE1, CDC20, CDC25A, CDC45, CDC6, CDC7, CDCA4, CDK1, CDK16, CDK5, CDKN3, CDT1, CENPA, CEP55, CHI3L1, CKS2, CPSF1, CRABP1, CRABP2, CTSA, CYC1, DDX39A, DGAT1, DHTKD1, DLGAP5, DNA2, DPH2, DPP3, DTL, E2F1, EBP, EFNA4, EIF4EBP1, EIF4G1, EPHB3, ESPL1, ETV4, EXOSC4, EZH2, FANCA, FANCI, FASN, FGF18, FLAD1, FOLR3, FOXM1, GIPC1, GLDC, GPI, GPSM2, GSDMD, GTF2IRD1, HJURP, HMBS, HMGA1, HMMR, HSF1, HYAL3, IMPDH1, IRF7, KIF11, KIF14, KIF15, KIF18B, KIF20A, KIF20B, KIF22, KIFC1, KLK5, KLK7, KLK8, KRT14, KRT7, LMNB1, LMNB2, LPCAT1, MAL, MAP3K6, MAPK13, MCM10, MCUR1, MELK, MFN1, MKI67, MRGBP, MT1F, MTHFD2, MUC1, MUC16, MYBL2, MYO10, MYO9B, NAA10, NCAPG, NCAPH, NDC1, NDC80, NME1, NOP16, NR2F6, NUP210, NUSAP1, OASL, OGFR, OIP5, PAM16, PAX8, PBK, PDCD5, PFKP, PI3, PKMYT1, PKN1, PKP3, PLK1, PLXNA3, POLR1C, PPIF, PRAME, PRC1, PRKCSH, PTP4A3, PTTG1, RACGAP1, RAD51, RAD51AP1, RAD54L, RAP1GAP, RECQL4, RER1, RFC4, RNASEH2A, RPS6KB2, RRM2, S100A1, S100A14, S100A2, SAC3D1, SARS2, SCD, SCRIB, SDC3, SFN, SHARPIN, SLC25A1, SLC2A4RG, SLC35H1, SLC39A4, SLC43A3, SLC4A2, SLC50A1, SLC52A2, SLC5A6, SNRPB, SPC25, STAT2, STIL, TACC3, TIMELESS, TK1, TMPRSS4, TNFRSF12A, TOMM40, TOP2A, TPX2, TRIB3, TROAP, TTK, TUBB3, TYMS, UBE2C, UBE2S, VKORC1, ZBTB7B

Column: CCS3-19-e70049-s007.xlsx-Sheet1-Table_S4_Common_downregulated_genes_in_ovarian_cancer
Genes (135): ABCA5, ABCB1, ABR, ADH1B, AGBL2, AKR1C1, AKR1C2, ALDH1A1, ALDH1A2, AMIGO2, AMPD3, ANG, ANXA5, AOX1, ARHGEF6, ARMCX1, BBIP1, BCHE, C4BPA, C7, CAV1, CAV2, CCDC69, CEP83, CHGB, CIRBP, COL14A1, CREBL2, CRISP3, CSGALNACT1, CTR9, CX3CR1, DAPK1, DPYD, DYNC2H1, ECI2, EDNRA, EFEMP1, EPB41L3, EPHX2, EPS8, FAS, FDXR, FERMT2, FRY, FTO, FYCO1, GALNT10, GHR, GNAI1, GOLM1, GPM6A, GSTM3, HBB, HLF, HOXC6, HSDL2, HSPA2, IGFBP6, IL6ST, ING3, KAT2B, KCNJ2, KDR, KIFAP3, KLF2, KLF4, LAMA2, LAMA4, LIMA1, LYVE1, MAF, MAOA, MAOB, MRPS27, MTUS1, NAP1L3, NAT1, NAV3, NBEA, NDN, NDNF, NPY1R, NR2F1, NR3C2, OGN, PBX3, PDE8B, PDGFD, PDGFRA, PDLIM3, PDLIM5, PDZRN3, PEG3, PLA2G4A, PLCE1, POLI, PPM1D, PRKACB, PRKAR2B, PROS1, PSD3, PTGIS, REEP1, RGS4, RTN1, RXRA, SDC2, SERPINB6, SETX, SFRP1, SGK1, SH3BP5, SMAD4, SMARCA2, SMPD3, SNCA, SOBP, SOCS2, SORBS2, SPATS2L, SPOCK1, SPTBN1, STX2, SYNE1, SYNE2, TCEAL1, TCF21, TIAM1, TNKS, TTLL5, UFSP2, VLDLR, ZEB2, ZFPM2
